Paper: PMC9908543
Source: Rummagene, which extracts columns of genes from supplementary tables. Genes are given as human symbols even where the study used another organism, and not in the table's order.

Column: 41380_2022_1841_MOESM2_ESM.xlsx-Raw_data_of_causal_mediation_an-M
Caption: Carlo simulation for 1000 times. Detailed statistical data are provided in the Supplementary information: **Raw data of causal mediation analysis**  Raw data of causal mediation analysis
Genes (7): CALCA, IL10, IL2, IL6, IRF6, IL5, IL4
